Paper: PMC12211862
Gene lists read by software from the paper's tables and supplementary files (Rummagene). Names were converted to human gene symbols, whatever the organism studied; row order is not kept.

Column: fcvm-12-1578538.nxml-Table_2-1_min; fcvm-12-1578538.nxml-Table_2-10_min
Genes (10): SERPINC1 FGB LBP FN1 FGA APOE ALB APOB FGG FCN2

Column: fcvm-12-1578538.nxml-Table_2-5_min; fcvm-12-1578538.nxml-Table_2-30_min; fcvm-12-1578538.nxml-Table_5-1_min; fcvm-12-1578538.nxml-Table_5-5_min; fcvm-12-1578538.nxml-Table_5-60_min; and 1 more
Genes (10): FN1 FGA FGG FGB TF C3 ALB SERPINC1 APOB APOE

Column: fcvm-12-1578538.nxml-Table_2-60_min; fcvm-12-1578538.nxml-Table_2-90_min; fcvm-12-1578538.nxml-Table_2-180_min; fcvm-12-1578538.nxml-Table_2-360_min; fcvm-12-1578538.nxml-Table_4-30_min; and 4 more
Genes (10): ALB APOE FGG FGA FGB FN1 SERPINC1 APOB ITIH4 C3

Column: fcvm-12-1578538.nxml-Table_3-1_min; fcvm-12-1578538.nxml-Table_4-1_min; fcvm-12-1578538.nxml-Table_4-10_min; fcvm-12-1578538.nxml-Table_5-30_min; fcvm-12-1578538.nxml-Table_5-90_min; and 1 more
Genes (10): APOE APOB FGG LBP SERPINC1 FGA FN1 FGB C3 ALB

Column: fcvm-12-1578538.nxml-Table_3-5_min
Genes (9): APOE SERPINC1 FGA FGB FGG C3 FN1 APOB ALB

Column: fcvm-12-1578538.nxml-Table_3-10_min
Genes (10): ALB APOE FGB FN1 FCN2 APOB FGG SERPINC1 ANG FGA

Column: fcvm-12-1578538.nxml-Table_3-30_min; fcvm-12-1578538.nxml-Table_3-60_min; fcvm-12-1578538.nxml-Table_3-90_min; fcvm-12-1578538.nxml-Table_3-180_min
Genes (10): FGG APOE SERPINC1 APOB FGA ALB FCN2 C3 FGB FN1

Column: fcvm-12-1578538.nxml-Table_3-360_min
Genes (10): FN1 FGA APOB FGG FGB LPA SERPINC1 C3 APOE ALB

Column: fcvm-12-1578538.nxml-Table_4-5_min; fcvm-12-1578538.nxml-Table_5-10_min
Genes (10): C3 FN1 APOB ALB FGA FGG FGB APOE SERPINC1 ANG

Column: Table1.pdf-1-APCS
Genes (59): SERPINA4 SERPINA1 HPR APOL1 SLPI APOA5 RNASE1 CAMP C8B SERPINA3 PON1 GAPDH SEMG1 APOH SERPINF2 AZGP1 ENPP2 C8A AFM PCOLCE RBP4 SERPIND1 THBS4 CCL18 CCL14 CPN1 APOM CFD PLTP ACTB AGT CFHR5 A1BG CD5L TTR CETP CLEC3B C4B AMBP C5 HRG MGP TNXB PZP CD14 ORM1 F5 VWF CXCL12 APOC4 CFP PCOLCE2 ECM1 C9 MYH9 SERPING1 FBLN1 CFHR1 AHSG

Column: Table1.pdf-2-PLEK
Genes (49): F12 C6 IGF2 F13B HGFAC COL1A1 CPN2 FABP5 SCUBE2 TGFBI DNAJC3 DSG1 PPBP ENO1 LAMA4 C7 ITIH3 NPNT IGFALS SELENOP PTGDS CSTA DCD GPX3 ZG16B OLFML3 H4C1 ORM2 CILP COL18A1 PROS1 F13A1 PGLYRP2 ARG1 SERPINA6 EFEMP1 CASP8 KLKB1 S100A8 OLFML1 C8G ADH4 SERPINF1 SAA2 TFPI SEMG2 PCYOX1 PLA2G2A COLEC11

Column: Table1.pdf-3-CALD1
Genes (61): ITGA2B PAM SPON1 MGAT1 COL11A2 SERPINA10 BLVRB TGM3 DNASE1L3 BMP1 PIGR SRPX PIP F9 ITIH5 CTRC YWHAZ CFI TLN1 C2 BPI GPLD1 QSOX1 FERMT3 MPO CRP APOF ST6GAL1 PRDX6 LGALS3BP PLA1A CPB2 F10 COL6A3 FGL1 SHBG SERPINB3 C4BPB HSPA5 JUP DSP TSKU FN1 FBP1 ITGB3 FRZB MMRN1 ANGPTL4 LTBP2 FETUB F7 SLC4A1 LCAT BPIFA1 COL1A2 LPL PKM SERPINA7 ITIH4 LUM SPP2

Column: Table1.pdf-4-STOM
Genes (48): TGFBR3 BTD HSPG2 TTN ANK1 ACP5 ASPN HYAL1 LIPC SBSN SERPINB4 HTRA1 WARS1 RNASE3 ANGPTL3 APMAP GNPTG CTSD C1RL HSPB1 EPB41 AEBP1 GGCT ELANE BPIFA2 CD9 CNDP1 ATRN F8 CFHR2 CASP14 ADIPOQ SAA1 LCN1 PROC RAN SPTB DMBT1 MMRN2 MST1 LEAP2 EIF2S2 MAN2A1 LRG1 BPIFB1 S100A9 FBLN2 IGF1

Column: Table1.pdf-5-VPS13A
Genes (16): PPIB COL14A1 KLK7 MYL6 GGH CAVIN2 FCGBP WAS PCSK6 CCL16 EARS2 CUL3 LOC102724971 SOD3 SNCA LRRC15

Column: Table2.pdf-1-AGT
Genes (58): C6 CCL18 PCOLCE2 HBB AFM SLPI CD5L RBP4 AHSG CLEC3B MYH9 CXCL12 HABP2 CD14 APOL1 C8A TTR CFHR1 F5 THBS4 AMBP C9 CPN1 ECM1 CPN2 MASP2 C8B SERPIND1 KLKB1 APOM PGLYRP2 APCS PLTP ORM2 IGFBP5 PON1 IGFALS LTF AZGP1 F13B FBLN1 MGP IGFBP3 C5 RNASE1 A1BG CFP ORM1 F12 PLEK HPR CCL14 C4B APOA2 GAPDH HRG CFD PCOLCE

Column: Table2.pdf-2-PCYOX1
Genes (63): CFHR5 MMRN1 TGFBI TNXB LUM SELENOP CETP SPP2 C4BPB DCD PDIA3 S100A8 DSG1 C8G F10 CRP SERPINA4 GPLD1 ACP5 SAA1 PRDX6 APOC4 DSP LGALS3BP FBP1 CPB2 GPX3 SERPINF1 COL1A1 CAMP ENO1 TLN1 PIP EFEMP1 PIGR PROS1 CD9 ITIH3 SERPINA6 APOA5 CTSD PLA2G2A ZG16B DSC3 PZP C7 APMAP LRG1 ENPP2 FABP5 S100A9 TFPI SERPINA7 COL18A1 SLC4A1 QSOX1 ANXA1 C2 SAA2 CFI FERMT3 ACTB LCAT

Column: Table2.pdf-3-ANGPTL3
Genes (44): PPIB PCSK6 KLK7 ADH4 CAP1 NPEPPS SEMG1 CALD1 CSTA DNASE1L3 PPP1R10 SHBG AEBP1 NPNT TSKU MPO ARG1 BPIFA1 SEMG2 LAMA4 PTGDS PLA2G7 IGF1 ASPN LEAP2 PLA1A CFL1 CASP14 BPI SBSN TGM3 SCUBE2 DNAJC3 BMP1 OLFML3 PDIA5 RAN SEMA3B SERPINB3 LPL MYL6 IGFBP4 RNASE3 H4C1

Column: Table3.pdf-1-ORM1
Genes (57): APOM CDH1 PRG4 APOA5 CRP APOC1 CPN1 CPN2 CD5L C8G PLTP IGFALS HBB APOH SERPINA6 LECT2 MASP2 F10 ORM2 SERPINA1 LYZ FCN3 TTR APOA2 C7 MASP1 CHAD AMBP EFEMP1 CFHR1 SERPINA4 SLC4A1 C4B F13A1 TSKU C6 APOC3 C8A PGLYRP2 RNASE4 PROS1 GAPDH PZP C8B APOD HPR HRG PON1 AFM ITIH3 RARRES2 FBLN1 RNASE1 BLVRB ITGA2B IGFBP3 A1BG

Column: Table3.pdf-2-TGFBI
Genes (51): SPP2 CXCL12 SPTB PCYOX1 LRG1 SERPINA7 SERPINF1 CD14 KNG1 SAA2 PCOLCE MYH9 FETUB CPB2 LPL IGFBP5 FERMT3 QSOX1 FGL1 THBS4 F7 LCAT ITGB3 HSPA5 F13B PAM CFD LTF ITIH4 SHBG APOC4 KLKB1 AZGP1 CFI MGP GPLD1 H4C1 PRDX6 TLN1 SERPINA10 FN1 F9 RBP4 MGAT1 PKM LUM CFP COL6A3 ECM1 F12 CLEC3B

Column: Table3.pdf-3-C4BPB
Genes (58): PKM JUP LGALS7 SLC2A1 SBSN TPH1 INHBE ANTXR2 CALML5 SFN LGALS3BP CAMP HGFAC HSP90B1 S100A9 MMRN2 S100A8 WARS1 TNXB SPTA1 VCL GLUL DSP LMAN1 ILK SERPINB4 NPNT SAA1 HSPG2 SELENOP ADAMTSL4 TNC EPB42 CFHR4 PLA2G2A HSP90AB1 MAN1A1 ANK1 GNPTG MARCO INHBC ENO1 FABP5 PFN1 EPPK1 HSPB1 PCOLCE2 HTRA1 RAN PLEK STOM HYAL1 TUBA3E YWHAZ ALDOA CRTAC1 PROC SERPINB3

Column: Table3.pdf-4-IVL
Genes (59): RPLP2 CASP14 YWHAG GGCT NCCRP1 EEF2 CALR PPIA CCL18 MDH1 SERBP1 P4HB PPL HSPA8 PGK1 CCL14 DSG1 PDIA3 VCP CRABP2 TYMP TUBA4A CTSD CAP1 PRDX1 TXN EIF4A1 ENPP2 RPLP1 S100P YWHAE SPRR1B ATP5F1A RNH1 KLK6 CSTB RPSA GSDMA PKP1 IDE LCN2 HSP90AA1 ASPRV1 S100A11 RPL18 LMNA CALML3 AHNAK LDHA ACTG1 GPI C2 SERPINB5 GSTP1 TGM3 CFL1 TPI1 POF1B CLTC

Column: Table3.pdf-5-SLPI
Genes (45): DNASE1L3 PTGDS BPI MYL6 MST1 FABP4 DCD BMP1 SCUBE2 ZG16B DSC1 ATRN TFPI ADH4 FBP1 DLG2 HBD ANGPTL3 CAT IGF1 ASPN CCT3 COLEC11 COL18A1 PIP MMRN1 IGF2 PRDX2 CDSN BLMH MPO FLNA LCN1 LCP1 SERPINB12 ARG1 CA1 ST6GAL1 KPRP IGL OLFML3 XIRP2 MCUR1 CAVIN2 LIPC

Column: Table4.pdf-1-TTR
Genes (57): SERPINA4 CPN1 MASP1 HPR HRG LYZ CHAD ACTB LECT2 A1BG C8G PROS1 ITIH3 IGFBP5 MGP HBB C6 LTF AMBP ECM1 FCN3 CFHR1 CXCL12 APOC3 MASP2 CDH1 C7 APOA5 APOC1 AFM CD5L GAPDH VWF H4C1 CFP PON1 PGLYRP2 APOM FBLN1 ORM2 APOL1 RBP4 AZGP1 CLEC3B C8B C8A RARRES2 PLTP RNASE1 SERPINA6 SERPIND1 C4B SERPINA1 RNASE4 GPX3 F13A1 PRG4

Column: Table4.pdf-4-APOC4
Genes (51): CD14 PZP CFD CPN2 HGFAC PLEK SLPI PCYOX1 NPNT F12 PLA2G2A CPB2 MYH9 SERPINA7 CCL14 F13B SERPINA10 PCOLCE2 FERMT3 SHBG SAA2 RNASE3 COL6A3 FETUB CAMP SELENOP LRG1 SAA1 S100A9 LGALS3BP ATRN THBS4 PCOLCE TSKU LCAT RAN IGFALS SLC4A1 ENPP2 EFEMP1 KLKB1 SERPINF1 BPI LPL F5 CRP CFI F10 GPLD1 LUM ITIH4

Column: Table4.pdf-5-PKM
Genes (47): ADH4 CCDC40 PLA2G7 PDIA5 MMRN1 LIPC CTSG BMP1 APOF C4BPB SCUBE2 COL18A1 HSPA5 C1RL S100A8 F9 ATP5F1B TGFBI BTD FBP1 IGFBP4 PCSK6 TFPI LPIN2 ASPN PIP TNXB MYL6 CAVIN2 DNASE1L3 CALML5 QSOX1 IGF1 SLC2A1 APMAP BPIFB1 IGF2 KNG1 CASP14 C2 CCL18 TLN1 CALD1 CFL1 PRDX6 TPI1 BLMH

Column: Table4.pdf-6-DSP
Genes (31): DSG1 FN1 A2ML1 MDH2 PSMA7 JUP VDAC2 DCD CTSA ACP5 TGM1 GLTPD2 TGM3 PRDX1 DSC1 ME1 LGALS7 F8 FABP5 SBSN LCN1 NPEPPS CAPN1 PSMA5 ARG1 CTSV CAT CTSD HAL LAMP1 SERPINB3
